Paper: PMC13548524
Source: Rummagene, which extracts columns of genes from supplementary tables. Genes are given as human symbols even where the study used another organism, and not in the table's order.

Column: v1.xml-Table_1-Name
Genes (5): CITED2, CSRNP1, CTH, GAPDH, OSBPL3
